Gene lists read by software from the paper's tables and supplementary files (Rummagene). Names were converted to human gene symbols, whatever the organism studied; row order is not kept.

Genes (39): COL11A1 COL14A1 COL16A1 COL18A1 COL1A1 COL1A2 COL2A1 COL3A1 COL4A1 COL4A2 COL4A4 COL5A1 COL5A2 COL5A3 COL6A1 COL6A2 COL6A3 COL8A1 COL9A1 DCN FGB FGG FNDC1 GSN H2BC1 HSPG2 INSRR KLK3 LUM PEBP1 POSTN PRELP SERPINA1 TGFBI TLN1 TNC TNS1 TNXB VIM
Column: crc-24-0152_table_s3_suppst3.xlsx-Sheet1-Supplementary_Table_3_List_of_Collagenase-Digested_Peptides_Detected_by_LC-MS_MS

Paper: PMC11600299
